Paper: PMC5485821
Source: Rummagene, which extracts columns of genes from supplementary tables. Genes are given as human symbols even where the study used another organism, and not in the table's order.

Column: fimmu-08-00737.nxml--Gene
Caption: homozygous hypomorphic mutations in patients from two Tunisian consanguineous families with hyper-IgE like syndrome (**2**)  Identification of novel gene and novel mode of inheritance for known genes in Tunisian consanguineous familiesNovel genePGM3Novel mode of inheritanceFASTCF3
Genes (22): DOCK8, FAS, ITGB2, NCF1, PNP, RFXANK, CYBA, RAG1, IL2RG, IL12RB1, CD40LG, IFNGR1, CD40, AICDA, NCF2, IL12B, STAT1, PGM3, TCF3, CYBB, IL7R, BTK
